Paper: PMC12711383 (part 2 of 2)
Source: Rummagene, which extracts columns of genes from supplementary tables. Genes are given as human symbols even where the study used another organism, and not in the table's order.

Column: JGM-27-e70065-s002.xlsx-S2-Unnamed_36
Genes (47): CD3G SIGLEC1 GSTT2 RGS13 PVRIG LSM4 IL7R TMEM255A MGAM TRAF3IP3 LY86 HAVCR1 PLA1A BTN1A1 STAP1 ITGB2 BIRC5 NCOR2 ATP6V0C CNRIP1 TPSAB1 IRF8 ZNF609 TREM2 SH2D1A CCNG2 NAA16 JUP KLRC3 KLRD1 FLI1 LRP1 ITK IRF7 LGMN MS4A6A PRAME KRT6B LTB DNTT PLAAT4 LEF1 LHCGR OAS2 ABCA8 RASGRP2 TAP1

Column: JGM-27-e70065-s002.xlsx-S2-Unnamed_37
Genes (40): MAP4K1 IGFBP2 ZBP1 RGS1 RASSF2 NCF2 SLAMF1 ZNF91 KLRC4 TXK CCNL2 SMS LY9 LTB CXCL9 MS4A3 SLC31A2 PSMB9 PLA2G7 TRAT1 MEP1A UBASH3A KRT34 MEOX1 STXBP6 KIF11 EGR1 ZNF423 HSD11B1 SERPING1 EPO LAG3 NQO2 CD53 DPP4 KLRF1 SLC19A1 TREM2 ELK4 LIME1

Column: JGM-27-e70065-s002.xlsx-S2-Unnamed_38
Genes (38): UBASH3A TPSAB1 SIK1 CTNNA1 NFE2 MICAL3 TRA MAGEA11 SLC15A3 PARP14 GIMAP8 EAF2 NCF4 KLRK1 ACKR1 CCT5 EPOR EBNA1BP2 AFF3 C1QA HUNK RPL32 YBX2 LYZ KLRD1 PTGIR BBC3 LTB ARRB2 LCK LMNB1 PLAC8 FCRL2 GIMAP4 MBL2 SERGEF NAALADL1 LY86

Column: JGM-27-e70065-s002.xlsx-S2-Unnamed_39
Genes (39): LAMA3 MS4A1 USP9Y NKG7 TBC1D1 TEX30 APBA2 IGF2 CYP27B1 IRGM MBL2 SLC2A6 LRRC17 MAD2L1 NLRP3 PDGFD SH2D1A LCK MAP4K1 PSMB10 CCDC88A VWF KLRF1 FCER2 CD163 TPP2 SPAG4 GIMAP6 NPAS1 RASSF4 C1QB CDC14B PWWP3B FGL2 LYN CD3D LY9 ZNF598 SRGN

Column: JGM-27-e70065-s002.xlsx-S2-Unnamed_40
Genes (37): MMP14 RCSD1 NTN3 ST6GALNAC4 RTN3 MS4A1 RSAD2 SIK1 MUC4 MCM4 SOCS1 NKG7 GZMK SIRPG CD27 CLDN5 CLEC1A ANKH SPOCK2 CXCL9 FGL2 FCGR1A PLEKHG3 CDCA4 NIPSNAP3B NME8 IL21R ITGA9 LAMC2 EIF3M NOD2 CASP8 C1R STAT2 VDAC1 LTA KLRK1

Column: JGM-27-e70065-s002.xlsx-S2-Unnamed_41
Genes (37): PRF1 LTBP2 NKG7 TRIO SIGLEC1 P2RY13 LAG3 PBXIP1 ERG LTB THBD GZMA EDNRB CD48 TRAT1 PARP12 C1S PHLDA1 PSMD14 NEO1 LSM3 TLR7 SERP2 TGM5 HCLS1 RYR1 SIRPG NMBR OAZ1 MCM5 FLT3 CDK2 TCF7 PCDHA5 CCL2 PLEKHF1 MLLT3

Column: JGM-27-e70065-s002.xlsx-S2-Unnamed_42
Genes (37): EFNA5 PTGDR SLC15A3 TMEM156 TRAT1 P2RX5 MKI67 SAV1 LCK PABPC1 NCOR2 PADI4 SLIT2 PCSK5 ARHGAP25 PTGER2 FLT3LG PPP3CA FCGR2B GYPB CDKN1A PLAC8 MYCBP PDPN EIPR1 PRF1 SP100 LUM STAT4 NPIPB15 SELL RGS13 C2 PLCH2 ST8SIA1 NAALADL1 TLR8

Column: JGM-27-e70065-s002.xlsx-S2-Unnamed_43
Genes (35): PRR5L ITGB3 RNASE2 TRAT1 CDKN1C C3 TCF7 SSPN MERTK VCAM1 NCR3 LEF1 PLA2G7 P2RY14 SMURF2 USP47 ATXN2L PECAM1 PMCH BCL11B SLC2A6 TNFRSF17 PVRIG SELE P2RX5 TNFAIP6 GP1BA BTG1 UBASH3A LCK PTPRCAP GPR18 GBP1 MMP1 MSMB

Column: JGM-27-e70065-s002.xlsx-S2-Unnamed_44
Genes (35): ATG4A EVI2B BATF2 POU2AF1 CD84 PLAC8 ADGRE1 GP1BB P2RX5 PTGDR CD2 RASA3 PRKN CDO1 LIME1 TNIP3 NKG7 TNFRSF4 UGT2B17 SLCO5A1 SELP RNASE6 MYBL1 MT-ND4 PTGIR SCN9A PNOC CPAP RBBP4 VIPR1 GNG11 C3AR1 SERPINB6 CHI3L1 EPHB3

Column: JGM-27-e70065-s002.xlsx-S2-Unnamed_45
Genes (34): NCOR2 PSG2 NMI FMNL1 PTPRCAP ARHGAP15 CD53 RUNX2 OSM PMAIP1 F3 CFD SH2D1A TPRKB CD48 ADGRE2 PTPRG TPI1 ST3GAL6 SLC15A3 MYBL2 IFI30 LTB AOAH NODAL C11orf24 POU2AF1 GP5 RHOF RASGRP2 SH3KBP1 ZBP1 CD44 TRPM4

Column: JGM-27-e70065-s002.xlsx-S2-Unnamed_46
Genes (32): NEK2 CD86 TLR2 TRAT1 C9orf78 SH2D1A SLA CYTIP GP9 RALGPS2 CAPN2 ZNF165 CRTAM SIRPG TMEM255A PTPRCAP LAX1 PRF1 PVRIG TEAD4 UBASH3A IL7R IGFBP4 OGN SIT1 RCAN3 PRKCE CHEK1 SLFN13 IGL GALT LY9

Column: JGM-27-e70065-s002.xlsx-S2-Unnamed_47
Genes (27): CKLF SIT1 GYPA TLR7 VILL PCDH8 CASP1 S1PR5 SLAMF8 PRR5L SLC35B3 MAP4K1 LCP2 BRIP1 BANK1 RALGPS2 ARHGAP45 RASGRP2 GZMA TNFRSF1A NUSAP1 TNFAIP6 ITGA6 RYR1 LAPTM5 SRP9 BACH1

Column: JGM-27-e70065-s002.xlsx-S2-Unnamed_48
Genes (30): SRGN CD69 SEC31B CTSL GTSE1 WNT7A MAP9 SIK1 HNRNPA2B1 TNFRSF11A TLR8 SIGLEC10 PDGFRL LCP2 PSMB9 HLA-DRA RASGRP2 SIRPG ISG15 SLC7A7 OLAH IRF1 SKAP1 PTGDR AIM2 RAC1 TMSB4X COQ2 CASP4 SH2D1A

Column: JGM-27-e70065-s002.xlsx-S2-Unnamed_49
Genes (28): SEPTIN5 IRF1 GINS2 CLCN6 PER1 TNFRSF4 ALOX5AP CD53 SIRPG BST2 UPK3A EVI2A CD3G SIT1 PIK3AP1 RUNX1 DCK TBX21 SELL HLA-DRB1 SKAP1 NCR3 ZNF324 PTPN7 PTGER2 PRF1 PXN PTPRC

Column: JGM-27-e70065-s002.xlsx-S2-Unnamed_50
Genes (29): PLAT BACE2 IL10RA ALKBH7 RUNX3 ST8SIA1 DOCK10 TEP1 SLAMF7 SLC12A1 ACOT8 PFKFB3 SH2D1A TREM2 IRF8 PLK1 IFI27 PYHIN1 HLA-DRB3 TCF7 TNFRSF1B CLIC2 NKG7 SIK1 VNN1 THUMPD2 DNASE1L3 PTPRCAP HLA-E

Column: JGM-27-e70065-s002.xlsx-S2-Unnamed_51
Genes (26): TCF7 VNN2 TIGIT CAMK4 COPS3 IFRD1 BCL2A1 PIM2 GIMAP7 PIMREG PIK3IP1 HLA-DRB4 IL15RA PITX1 CCND2 SIRPG SLC12A1 COL8A1 TNFRSF10C CD48 SPIB CNTNAP1 TRIB2 PVRIG CXCR4 PRKCB

Column: JGM-27-e70065-s002.xlsx-S2-Unnamed_52
Genes (25): PML SIT1 TSHR PRF1 CCND3 DNAJB1 COPS6 HLA-DRB5 SPIB ERCC6L STAP1 MSN WNT8B TSPAN7 CD22 STAT1 TNFRSF17 NCOR2 VEGFC LCP1 ETV7 CCL5 S1PR5 ZEB2 CRTAM

Column: JGM-27-e70065-s002.xlsx-S2-Unnamed_53
Genes (26): PTGDS RHOC MX2 TMEM156 STAP1 TRAT1 NCAPG2 IGFBP3 TPM1 PTGDR SAMHD1 ENC1 IL11 CCL5 ASAH1 FCRL5 TTC38 CD1D SH2D1A CORO1C PNLIPRP2 SKAP1 GPR171 KLRC4 UBASH3A CD3D

Column: JGM-27-e70065-s002.xlsx-S2-Unnamed_54
Genes (26): RETREG1 TCL1A CD2 RHOA SPOCK2 SOCS1 JADE3 PLOD2 TNFSF8 TXK HYLS1 TRIM45 PTPRC IL11RA CPVL CEP55 PTPRCAP COTL1 PSME1 CLEC2D S100A8 CD1E OAS1 CCL8 VNN2 TNFRSF13B

Column: JGM-27-e70065-s002.xlsx-S2-Unnamed_55
Genes (25): CCL13 PIP COX17 OASL SSX1 CD2 NSG1 ZNF135 FBXO30 EPHB4 BIRC3 GZMK POLD4 PVRIG PTPRCAP IL1A FANCI HLA-DRB1 UGT1A8 HAUS1 TNFRSF17 ZNF442 TBX21 SAA4 ERLEC1

Column: JGM-27-e70065-s002.xlsx-S2-Unnamed_56
Genes (24): HJURP CD3D IL1B FCGR2C EXT2 CCL2 NUP93 CCPG1 TNFSF14 SATB1 TRAF4 ISG15 TSPAN33 CCL18 FASLG RASA3 RUBCNL STAT1 MMP1 MECOM PTPRC VPREB3 NCOR2 TNFRSF17

Column: JGM-27-e70065-s002.xlsx-S2-Unnamed_57
Genes (21): CCL19 PAK1 CRTAP MX1 VPREB3 GZMK CD3E PSMB8 IFITM1 TRAT1 SELENBP1 STAC IL1R1 IFI6 SNRPE GIMAP4 TGFB2 CXCL9 MCM10 EPHX1 ZNF286A

Column: JGM-27-e70065-s002.xlsx-S2-Unnamed_58
Genes (22): PEA15 IFIT2 ITGA6 DEPDC1 TSPAN2 SRSF2 CXCL11 SH2D1A IL18R1 IL1R2 CD3G SELL MTA1 IFIT5 TXK ZBTB32 SAMSN1 LTC4S GMFG KCNE3 CSF1 THBS1

Column: JGM-27-e70065-s002.xlsx-S2-Unnamed_59
Genes (20): SELL TLR2 ITGB2 VAT1 BCL11B MAN1B1 IRF8 CST3 THBS2 CENPN IFITM1 CD247 IL2RA SIRPG CTSF PLCG2 CNR2 FIRRM SP110 GLIPR1

Column: JGM-27-e70065-s002.xlsx-S2-Unnamed_60
Genes (22): SLAMF1 IL3 LYAR TCF7 UBASH3A CTNS UGT2B17 IFITM3 MDH1 BTN3A2 CTSS OSBPL3 SMOX SULT1C2 C11orf24 IFNGR2 PARP1 VCAN TYR CENPN CD6 SAMSN1

Column: JGM-27-e70065-s002.xlsx-S2-Unnamed_61
Genes (22): ZFP36L2 MMD CD8A IL3RA CD7 CTSF PBK ICAM1 GGH TSPAN31 HCLS1 OAS2 TFEC NCOR2 UBASH3A RTP4 ZIC2 CCL4L1 TNFRSF1B RASL11B MMP17 CISH

Column: JGM-27-e70065-s002.xlsx-S2-Unnamed_62
Genes (19): ALPL TAP1 KIF15 PFKP SECTM1 PCCA SLA TFPI2 PRSS1 CYP27A1 CD8A RGS16 TRAT1 CCR2 CD59 RUNX3 IFNB1 IL4 CLEC7A

Column: JGM-27-e70065-s002.xlsx-S2-Unnamed_63
Genes (19): HMGCL PRKCI TRAF3IP3 CMC2 IL12A CD8B SLC7A7 ANXA4 FCGR3A IL4R FCGRT TAP1 DVL3 ARHGAP15 CIAPIN1 IRF9 FARSA NR4A3 IL6

Column: JGM-27-e70065-s002.xlsx-S2-Unnamed_64
Genes (17): EIF2AK1 SPARCL1 BIN2 IFI44 AMPD3 BAG1 DCK CD14 ACTR3B KLRK1 RAP1GAP2 P2RX5 RHOB WARS1 LST1 IL5 TCL1A

Column: JGM-27-e70065-s002.xlsx-S2-Unnamed_65
Genes (17): MYBL2 ADGRG6 ANAPC16 TRAT1 VNN2 IL5RA DCLRE1B IGSF6 TP63 CENPW MYO1F IFITM1 PLA2G7 CD19 COL6A3 C1QTNF3 AIF1

Column: JGM-27-e70065-s002.xlsx-S2-Unnamed_66
Genes (18): ADA2 ISG20 GPR183 NOTCH2 SDCBP TUBA4A ZBED2 TMEM74B IL6 PER2 ITGB4 PSTPIP1 CD72 SORL1 SPC25 CD86 MS4A1 DEPP1

Column: JGM-27-e70065-s002.xlsx-S2-Unnamed_67
Genes (19): CD22 BSG RAD21 IL11RA DLX4 ICAM3 CD3D TRA2B NCKAP1L SNX10 SPAG9 IL6R CD2 DHFR CIITA NPL LYN IFI16 UBASH3A

Column: JGM-27-e70065-s002.xlsx-S2-Unnamed_68
Genes (18): METRNL UMPS MPP1 RFC3 MMP11 DHRS7 BDH2 BST2 CD3G CD27 ADRA2C IL7 PMEPA1 PIK3IP1 CXCL14 THEMIS2 RUNX3 OAS3

Column: JGM-27-e70065-s002.xlsx-S2-Unnamed_69
Genes (16): MRTO4 IRAG2 IL7R RFC4 VNN2 COL1A2 CR1 APOC1 TMCC2 LYZ CD247 PCYT2 CD28 TNFRSF1A IFI30 FTL

Column: JGM-27-e70065-s002.xlsx-S2-Unnamed_70
Genes (17): CD3G RRM2 NUDT15 HAPSTR1 FGL2 TNFSF15 ITPR1 IRF3 IRF1 ZC3HAV1 CD7 ZYX CEACAM5 CD80 CD52 IL9R CCND2

Column: JGM-27-e70065-s002.xlsx-S2-Unnamed_71
Genes (17): HTR2B NCKAP1L CTSW CLEC4M CD8A IFI27 RND3 IL32 NCAPG SELL CPQ ITGA1 DDAH2 CD86 PGM2 RTP4 PURB

Column: JGM-27-e70065-s002.xlsx-S2-Unnamed_72
Genes (15): THBS1 LINS1 ITGA2 NPM2 TPD52 LILRA4 DBNDD1 CALD1 HLA-DOA CD19 HCLS1 CD33 STIL CD8B HLA-F

Column: JGM-27-e70065-s002.xlsx-S2-Unnamed_73
Genes (15): SNRPB ITK HOXB13 PYGL EBI3 CD19 SELL HLA-B CDKN2A RHOG ITGA2B SKP2 MS4A1 MOCOS CD37

Column: JGM-27-e70065-s002.xlsx-S2-Unnamed_74
Genes (15): KLRC3 SOX11 DISC1 CD86 ZNF207 PPP6R1 ICAM1 MNAT1 ITGA3 HLA-E CASP1 CD38 CD27 ICAM3 TRAF3IP2

Column: JGM-27-e70065-s002.xlsx-S2-Unnamed_75
Genes (14): GZMB LAMA4 NUP35 SELPLG STAT4 SYT17 ITGA4 SQLE SLC45A4 ENTPD1 SULF1 TLR8 CLEC4A AIM2

Column: JGM-27-e70065-s002.xlsx-S2-Unnamed_76
Genes (15): DVL1 CD40 AURKA ITGA5 CD37 CD33 C9orf40 DICER1 ELOC EVI5L SEMA4D TRAF1 CD40LG MAN1C1 CD38

Column: JGM-27-e70065-s002.xlsx-S2-Unnamed_77
Genes (14): IFT25 CD47 CYTIP ABI3BP XK TAF2 DUSP14 BTN3A2 TUBB6 ITGA6 PAK2 ITM2A GPNMB VAV1

Column: JGM-27-e70065-s002.xlsx-S2-Unnamed_78
Genes (13): MAP7D1 NCF2 STX3 ITGB2 ITGAM CD69 DDR1 EGFL6 TARS1 CD48 DNM1 GLRX BTN3A3

Column: JGM-27-e70065-s002.xlsx-S2-Unnamed_79
Genes (15): PSMB3 FNBP1 ID3 COL14A1 BUB1B ITGB3 CD53 ACP5 TCF7 COL6A1 CD79A TIPARP CASP1 CD69 DPP7

Column: JGM-27-e70065-s002.xlsx-S2-Unnamed_80
Genes (14): DPYSL2 RGS22 IPO4 RFX5 RIPOR2 CHD7 DEFA1 TK1 TOMM40 FGD1 CD69 KIT CD79A IL18

Column: JGM-27-e70065-s002.xlsx-S2-Unnamed_81
Genes (10): APOBEC3B DYSF PKM KITLG DUSP22 TMPO ADA2 B2M CD72 FARSB

Column: JGM-27-e70065-s002.xlsx-S2-Unnamed_82
Genes (12): TOP2A NIBAN3 DUT EIF4G1 SYT1 MME P2RY14 TRAF3 CDK18 SP140 CD74 A1CF

Column: JGM-27-e70065-s002.xlsx-S2-Unnamed_83
Genes (11): RAB8A PHLDA2 CD79A FCER1G GSPT1 NAP1L5 TREM1 MS4A1 SKA1 SCRN1 EBNA1BP2

Column: JGM-27-e70065-s002.xlsx-S2-Unnamed_84
Genes (10): LCP2 PGPEP1 NDE1 IL18 EEF1E1 TAP2 MFSD11 CD79B TFRC TTK

Column: JGM-27-e70065-s002.xlsx-S2-Unnamed_85
Genes (10): LY86 LRP8 PLAUR EFNA1 MARCKS THPO TMEM121B EIF4EBP1 LPAR6 RGMA

Column: JGM-27-e70065-s002.xlsx-S2-Unnamed_86
Genes (11): MARVELD2 ADAMTS9 EIF4G1 MATN2 SNX10 LAIR1 SLC15A4 DSCC1 RASGRP1 CDKN2D TNF

Column: JGM-27-e70065-s002.xlsx-S2-Unnamed_87
Genes (11): TPO EMP2 CDS1 CCNG2 NR4A2 MCM3 TAS2R38 TENM2 CENPU REC8 IFI30

Column: JGM-27-e70065-s002.xlsx-S2-Unnamed_88
Genes (9): CD52 CCRL2 MRTFB DHFR TNFSF13B SLFN5 E2F8 CYBB PLEKHG3

Column: JGM-27-e70065-s002.xlsx-S2-Unnamed_89
Genes (10): RNF41 CTSC BRD4 DUSP6 VPS18 SHCBP1 DNAL4 ENO1 LST1 TOB1

Column: JGM-27-e70065-s002.xlsx-S2-Unnamed_90
Genes (8): ID2 CACHD1 ST14 EPHB1 FGR SLC7A5 PLEKHO1 CD28

Column: JGM-27-e70065-s002.xlsx-S2-Unnamed_91
Genes (9): GUF1 S100A11 ANP32E PDE9A RNASE6 CHIT1 H2AZ1 PDIA4 NPL

Column: JGM-27-e70065-s002.xlsx-S2-Unnamed_92
Genes (9): PLEK ELSPBP1 CDK2 CLIC2 STAP1 DCBLD2 KIF18A STING1 VCF1

Column: JGM-27-e70065-s002.xlsx-S2-Unnamed_93
Genes (9): NCLN DOCK9 ZBED2 CCL5 PPM1D CCR1 CDC7 F10 ATP6V0A1

Column: JGM-27-e70065-s002.xlsx-S2-Unnamed_94
Genes (8): LRRC2 PTPRC VPS53 RAC1 ZWILCH CDC45 CCR5 F3

Column: JGM-27-e70065-s002.xlsx-S2-Unnamed_95
Genes (9): FKBP8 GNPTAB RAD54L RFX3 CCR6 CHPF AOC1 FABP3 DYNLT1

Column: JGM-27-e70065-s002.xlsx-S2-Unnamed_96
Genes (9): MOB3B RGS20 PTGER2 CCR7 ACSL3 TTF2 HMBOX1 SLC1A3 CMC2

Column: JGM-27-e70065-s002.xlsx-S2-Unnamed_97
Genes (9): CMKLR1 KDM4B SLC25A40 LCP2 FADS1 PIR GRINA TMC5 HCK

Column: JGM-27-e70065-s002.xlsx-S2-Unnamed_98
Genes (9): FADS2 RHOC BAALC CORO1C IDH2 COL4A1 ACTL6A NPC2 RORA

Column: JGM-27-e70065-s002.xlsx-S2-Unnamed_99
Genes (9): AKTIP APOLD1 C3AR1 TCL1A COL4A3 FARSA GGH IL13RA1 CCT5

Column: JGM-27-e70065-s002.xlsx-S2-Unnamed_100
Genes (9): VMP1 FCGRT HCAR2 PDIA4 COL10A1 PIK3CG CCNA2 RAB30 NELL2

Column: JGM-27-e70065-s002.xlsx-S2-Unnamed_101
Genes (9): SPEG SPACA1 COL11A1 SNRPA FDPS SEMA4B PLEK2 DAPK1 CCNB1

Column: JGM-27-e70065-s002.xlsx-S2-Unnamed_102
Genes (7): PRC1 BCL2L1 RBM14 LPIN2 ALOX5AP DENND5B CSF1R

Column: JGM-27-e70065-s002.xlsx-S2-Unnamed_103
Genes (8): GARIN1B PDLIM7 CCNB2 CSF2RA RTKN2 ARHGEF3 CSF1R SLC25A44

Column: JGM-27-e70065-s002.xlsx-S2-Unnamed_104
Genes (8): UVRAG TNS4 PITPNC1 CELF2 FHIT CCNE2 CSF2RB ANKIB1

Column: JGM-27-e70065-s002.xlsx-S2-Unnamed_105
Genes (8): APOE TSPAN3 PDE4D GNB2 CSK EXO1 CFAP74 TPM3

Column: JGM-27-e70065-s002.xlsx-S2-Unnamed_106
Genes (7): PARP14 CSNK1A1 CORO1C AURKB APOC1 SLC39A8 HSPA1A

Column: JGM-27-e70065-s002.xlsx-S2-Unnamed_107
Genes (8): CSRP1 OSR2 CD52 PTTG1 TIAM2 SELPLG CTSZ ERLIN1

Column: JGM-27-e70065-s002.xlsx-S2-Unnamed_108
Genes (8): LRR1 SYNE2 CSF3R CST3 PAICS TRIP13 LHFPL2 HLA-DPB1

Column: JGM-27-e70065-s002.xlsx-S2-Unnamed_109
Genes (8): CD46 TPRKB F5 TMEM139 LEPROTL1 C1orf54 CTLA4 KIF23

Column: JGM-27-e70065-s002.xlsx-S2-Unnamed_110
Genes (8): PLPP5 SKA2 NFE2 IKZF1 CCBE1 APOBEC3B BUB1B CTSG

Column: JGM-27-e70065-s002.xlsx-S2-Unnamed_111
Genes (7): TAFA4 ACTN1 MYBL1 CTSH MTFR1 SH2B3 ZYG11B

Column: JGM-27-e70065-s002.xlsx-S2-Unnamed_112
Genes (8): WIPF1 ESPL1 GSAP SH3BP5L CTSS BMPER AQP3 CHI3L2

Column: JGM-27-e70065-s002.xlsx-S2-Unnamed_113
Genes (7): PRKCQ S100P YPEL4 BLK BRCA2 DLGAP5 CTSW

Column: JGM-27-e70065-s002.xlsx-S2-Unnamed_114
Genes (7): TALDO1 CDK1 RSU1 SAR1A CYBA JAKMIP3 CLIC4

Column: JGM-27-e70065-s002.xlsx-S2-Unnamed_115
Genes (6): MELK GPSM3 NAGA POLR3K CYBB HUWE1

Column: JGM-27-e70065-s002.xlsx-S2-Unnamed_116
Genes (7): KRT6C NAA50 GINS1 MRPS28 TSEN54 SAP30 CYLD

Column: JGM-27-e70065-s002.xlsx-S2-Unnamed_117
Genes (7): CYP11A1 ZNF713 CDC6 SOCS3 DAPP1 NUP107 C3AR1

Column: JGM-27-e70065-s002.xlsx-S2-Unnamed_118
Genes (7): FIG4 CDC20 SIMC1 TUBG1 DGKA TM4SF1 GABARAPL1

Column: JGM-27-e70065-s002.xlsx-S2-Unnamed_119
Genes (6): DBN1 TMCC2 PNN NCAPD2 C15orf62 SRGAP2

Column: JGM-27-e70065-s002.xlsx-S2-Unnamed_120
Genes (7): KIF14 SPDYE8 FYN FCGR2B VNN2 FAM167A DNASE1L3

Column: JGM-27-e70065-s002.xlsx-S2-Unnamed_121
Genes (5): RIPK2 BCL7A RFC3 ATP1A1 DNMT1

Column: JGM-27-e70065-s002.xlsx-S2-Unnamed_122
Genes (5): DOCK2 PDK1 MUC5B BEX3 MYL6

Column: JGM-27-e70065-s002.xlsx-S2-Unnamed_123
Genes (5): DUSP16 DOK1 MCM7 NRBF2 OSBPL10

Column: JGM-27-e70065-s002.xlsx-S2-Unnamed_124
Genes (5): MAGOHB CD200 GBP1 ACVR1B DRP2

Column: JGM-27-e70065-s002.xlsx-S2-Unnamed_125
Genes (5): RGS10 RHOH DTNB FAM89B SYNE2

Column: JGM-27-e70065-s002.xlsx-S2-Unnamed_126
Genes (5): ZNF185 TOMM40 SH3BP5 GPR183 INPP4B

Column: JGM-27-e70065-s002.xlsx-S2-Unnamed_127
Genes (6): CDCA4 CEBPB EFNA1 CXCR2 TRABD2A FLNC

Column: JGM-27-e70065-s002.xlsx-S2-Unnamed_128
Genes (6): MT3 CAMP FARSB RBMS1 GNA12 EFNB1

Column: JGM-27-e70065-s002.xlsx-S2-Unnamed_129
Genes (6): FYCO1 PALM2AKAP2 MAL MTHFD1 PSMB9 EMP3

Column: JGM-27-e70065-s002.xlsx-S2-Unnamed_130
Genes (6): ENPEP RAB43 NKG7 SNCA PSMD12 GABARAPL1

Column: JGM-27-e70065-s002.xlsx-S2-Unnamed_131
Genes (6): GABBR1 ATP13A4 MYBL2 EPHB2 IKBKG IRF8

Column: JGM-27-e70065-s002.xlsx-S2-Unnamed_132
Genes (5): GATM TNFRSF17 RETREG1 CKLF EPOR

Column: JGM-27-e70065-s002.xlsx-S2-Unnamed_133
Genes (6): DHRS9 NOL4L NRIP3 TNFAIP8 EVC CYB561A3

Column: JGM-27-e70065-s002.xlsx-S2-Unnamed_134
Genes (6): EVI2B ITPKB GGH ADK EZR CHST15

Column: JGM-27-e70065-s002.xlsx-S2-Unnamed_135
Genes (6): GLS FAM216A DUSP2 CORO2B F13B MKRN1

Column: JGM-27-e70065-s002.xlsx-S2-Unnamed_136
Genes (6): PTK2B TNIK GPLD1 CD86 KCTD1 GNG11

Column: JGM-27-e70065-s002.xlsx-S2-Unnamed_137
Genes (6): SRM CD1B WDR83OS GPLD1 LPAR2 FAU

Column: JGM-27-e70065-s002.xlsx-S2-Unnamed_138
Genes (6): IL32 TIGD3 FCER1G ADGRA2 STX7 RAB3B

Column: JGM-27-e70065-s002.xlsx-S2-Unnamed_139
Genes (6): NLN JCHAIN GSN APBB1 FCGRT RPS2

Column: JGM-27-e70065-s002.xlsx-S2-Unnamed_140
Genes (6): ARL4C FCN1 CD1D H2AZ1 LYZ MT1F

Column: JGM-27-e70065-s002.xlsx-S2-Unnamed_141
Genes (6): CREB5 HLA-DPA1 TNFRSF12A FGR ID2 H2AZ2

Column: JGM-27-e70065-s002.xlsx-S2-Unnamed_142
Genes (5): KLHL14 RPS6KA5 FHL2 HAS2 TPI1

Column: JGM-27-e70065-s002.xlsx-S2-Unnamed_143
Genes (6): HAS2 HDAC5 RALGAPB TNFRSF25 LGALS3BP FOXO1

Column: JGM-27-e70065-s002.xlsx-S2-Unnamed_144
Genes (6): TMCC3 FLI1 APOO HECA HLA-DQB1 HOXB2

Column: JGM-27-e70065-s002.xlsx-S2-Unnamed_145
Genes (5): FBXO41 DIRAS3 FLT3LG CD2 HMGB1

Column: JGM-27-e70065-s002.xlsx-S2-Unnamed_146
Genes (6): FOLR2 CSF2RB MRPL37 HMGCS1 ADA RCSD1

Column: JGM-27-e70065-s002.xlsx-S2-Unnamed_147
Genes (6): GSTCD HMGN2 JAKMIP1 FPR1 DNAJC8 PSEN2

Column: JGM-27-e70065-s002.xlsx-S2-Unnamed_148
Genes (5): OXCT1 MZB1 SDC1 FUCA1 MGAT4A

Column: JGM-27-e70065-s002.xlsx-S2-Unnamed_149
Genes (6): HRK FUT4 HNRNPA2B1 WDR54 CTSC EEIG1

Column: JGM-27-e70065-s002.xlsx-S2-Unnamed_150
Genes (6): IQSEC1 RNF138 FYB1 TNFRSF18 HNRNPR RMDN1

Column: JGM-27-e70065-s002.xlsx-S2-Unnamed_151
Genes (5): IL4R PRC1 FYN WWP1 KRR1

Column: JGM-27-e70065-s002.xlsx-S2-Unnamed_152
Genes (6): TARP RMND5B G6PC1 MTPN IL1R2 EIF2AK1

Column: JGM-27-e70065-s002.xlsx-S2-Unnamed_153
Genes (6): GBP1 NPTXR ANXA5 DRAM2 NOP16 ENO1

Column: JGM-27-e70065-s002.xlsx-S2-Unnamed_154
Genes (5): GBP2 MAP3K8 TEAD2 TESPA1 FAM216A

Column: JGM-27-e70065-s002.xlsx-S2-Unnamed_155
Genes (6): LDHB EMC3 GFI1 MTSS1 ID2 TMEM130

Column: JGM-27-e70065-s002.xlsx-S2-Unnamed_156
Genes (6): ID3 GFPT1 SNX17 PXN ERRFI1 SMAGP

Column: JGM-27-e70065-s002.xlsx-S2-Unnamed_157
Genes (6): CITED2 GNA11 NCF4 KRR1 FBLN5 IDI1

Column: JGM-27-e70065-s002.xlsx-S2-Unnamed_158
Genes (6): YBX3 TAGLN RBMS3 IFRD2 TNFAIP3 GNG7

Column: JGM-27-e70065-s002.xlsx-S2-Unnamed_159
Genes (6): PA2G4 IGBP1 WNT10B CXCR3 IMPA2 SKAP2

Column: JGM-27-e70065-s002.xlsx-S2-Unnamed_160
Genes (6): HSPA5 LDHB IL1R1 GPR15 LCK RUVBL1

Column: JGM-27-e70065-s002.xlsx-S2-Unnamed_161
Genes (6): GPR18 PIK3R1 H2BC12 SNRPD1 PLBD1 IL6ST

Column: JGM-27-e70065-s002.xlsx-S2-Unnamed_162
Genes (6): ALDH2 LOXL2 MEN1 CR2 GPR27 IL7R

Column: JGM-27-e70065-s002.xlsx-S2-Unnamed_163
Genes (6): ODC1 FLT3LG GPR35 POLE2 IMP4 CD48

Column: JGM-27-e70065-s002.xlsx-S2-Unnamed_164
Genes (6): NPDC1 INSIG1 MAPRE1 LHFPL2 GUK1 GRK5

Column: JGM-27-e70065-s002.xlsx-S2-Unnamed_165
Genes (6): IPO4 NINJ2 ANXA1 GRK6 TCTN1 IMP4

Column: JGM-27-e70065-s002.xlsx-S2-Unnamed_166
Genes (6): MPP1 TXK ITGA6 EMP2 GRN GRK3

Column: JGM-27-e70065-s002.xlsx-S2-Unnamed_167
Genes (6): ITPKB DMXL1 LRRN3 PSMD2 MPP7 NR3C1

Column: JGM-27-e70065-s002.xlsx-S2-Unnamed_168
Genes (6): KYNU JAG1 RFXANK MET GRP IL7R

Column: JGM-27-e70065-s002.xlsx-S2-Unnamed_169
Genes (6): PIK3C2B GSPT1 ZAP70 IFRD2 RASSF2 AIMP2

Column: JGM-27-e70065-s002.xlsx-S2-Unnamed_170
Genes (6): GUCY1B1 FUBP1 LMNB2 CEP41 PICALM CD82

Column: JGM-27-e70065-s002.xlsx-S2-Unnamed_171
Genes (6): PLOD2 HLA-DRA ERLIN1 CAPZB SH3GLB1 GYPC

Column: JGM-27-e70065-s002.xlsx-S2-Unnamed_172
Genes (6): EMC1 GZMH NCEH1 CDC14A CDC34 CCDC25

Column: JGM-27-e70065-s002.xlsx-S2-Unnamed_173
Genes (5): SNPH NCOA4 NME1 BMF GZMA

Column: JGM-27-e70065-s002.xlsx-S2-Unnamed_178
Genes (5): PUS10 CBX1 SEC14L1 VASH1 HCK

Column: JGM-27-e70065-s002.xlsx-S2-Unnamed_179
Genes (5): CD180 HCLS1 LYAR BLTP1 ACSL1

Column: JGM-27-e70065-s002.xlsx-S2-Unnamed_182
Genes (5): NYNRIN NIBAN1 CPAP LY86 HHEX

Column: JGM-27-e70065-s002.xlsx-S2-Unnamed_187
Genes (5): ADAMTS1 ZNF154 FAM171B TMEM140 HLA-DOA

Column: JGM-27-e70065-s002.xlsx-S2-Unnamed_188
Genes (5): KIT BTLA GLUL HLA-DOB GLRX3

Column: JGM-27-e70065-s002.xlsx-S2-Unnamed_189
Genes (5): NXPH3 KLHL5 WSB2 HLA-DPA1 RFX5

Column: JGM-27-e70065-s002.xlsx-S2-Unnamed_190
Genes (5): MAP2K3 LDB1 ZCCHC7 MRPS16 HLA-DPB1

Column: JGM-27-e70065-s002.xlsx-S2-Unnamed_192
Genes (5): FMOD MKKS LIPA CYTH1 HLA-DQB1

Column: JGM-27-e70065-s002.xlsx-S2-Unnamed_193
Genes (5): BTNL9 HLA-DRA CMSS1 LMNB2 CPVL

Column: JGM-27-e70065-s002.xlsx-S10-Gene
Genes (13): TGFBI GATA3 KIR2DL3 LOXL2 CCR4 SMAD2 THBS1 COL1A1 GZMB PRF1 FN1 ACTB LUM
